Paper: PMC9729884
Source: Rummagene, which extracts columns of genes from supplementary tables. Genes are given as human symbols even where the study used another organism, and not in the table's order.

Column: main.pdf-21-Subtype; mmc5.pdf-21-Subtype
Caption: Document S2. Article plus supplemental information
Genes (6): EGFR KEAP1 KRAS SMARCA4 STK11 TP53

Column: mmc4.xlsx-TRU_network-Node
Caption: or protein-pathway links. Values and data sources for each network node are listed in **Table S3**  Table S3. Characteristics of proteogenomic networks, related to Figure 5Provided as an EXCEL file
Genes (33): BAD BCL2 CASP3 CTNNB1 E2F6 EGFR ELK1 ESR1 ESR2 GNAI1 GNAO1 GNG12 GNG2 GSK3B MAPK3 MAX NDRG2 NFKBIA PDCD4 PDPK1 PIK3R1 PPP2CA PRKACA PRKCA PRKCE PRKD1 PRKG1 RPS3 RPS6KA1 RPS6KA3 RPTOR SLC9A1 TSC1

Column: mmc4.xlsx-PP_network-Node
Caption: or protein-pathway links. Values and data sources for each network node are listed in **Table S3**  Table S3. Characteristics of proteogenomic networks, related to Figure 5Provided as an EXCEL file
Genes (104): ABCB6 ACP1 ALDH7A1 ARHGDIA ATF7 ATR BPNT1 CASP6 CBX1 CBX3 CBX5 CDC7 CDK1 CDK2 CDK4 CKS1B CREB1 DCN DCTPP1 DDX21 E2F8 EEF2 EIF4G2 ELK1 ELK4 ENO2 ERH ETV4 FADD FLNA FOSL2 FOXM1 GFPT1 GLO1 HDGF HIF1A HMGA1 HMGB3 IRS2 JUND KAT7 KEAP1 KIF2C LIG1 LSM7 LUC7L3 MAD2L1 MAF MAP2K7 MAPK8 MCM2 MKI67 NASP NDUFV3 NFATC3 NFE2L2 NME1 NOLC1 NPM1 NR4A1 NR4A2 NR4A3 NUCKS1 NUCLEOLIN PA2G4 PAICS PBK PCNA PGAM1 PKM POLE3 PPARA PPARG PRKAA2 RACGAP1 RAN RANBP1 RB1 RPLP1 RPLP2 RRM1 RSL1D1 RUNX1 RXRA SET SMARCA4 SNAPIN SNRNP70 SNRPA SNRPD3 SOD1 SORBS2 SRSF2 SSB STK11 STMN1 TALDO1 TERF2IP TFB2M TOP2A TXN VCPIP1 WDR77 ZC3HC1

Column: mmc4.xlsx-PP_network-Site_s
Caption: or protein-pathway links. Values and data sources for each network node are listed in **Table S3**  Table S3. Characteristics of proteogenomic networks, related to Figure 5Provided as an EXCEL file
Genes (100): ABCB6 ACP1 ALDH7A1 ARHGDIA ATF7 ATR BPNT1 CASP6 CBX1 CBX3 CBX5 CDC7 CDK2 CDK4 CKS1B CREB1 DCN DCTPP1 DDX21 E2F8 EEF2 EIF4G2 ELK1 ELK4 ENO2 ERH ETV4 FADD FLNA FOSL2 GFPT1 GLO1 HDGF HIF1A HMGA1 HMGB3 IRS2 JUND KAT7 KIF2C LIG1 LSM7 LUC7L3 MAD2L1 MAF MAP2K7 MAPK8 MCM2 NASP NDUFV3 NFATC3 NFE2L2 NME1 NOLC1 NPM1 NR4A1 NR4A2 NR4A3 NUCKS1 NUCLEOLIN PA2G4 PAICS PBK PCNA PGAM1 PKM POLE3 PPARA PPARG PRKAA2 RACGAP1 RAN RANBP1 RB1 RPLP1 RPLP2 RRM1 RSL1D1 RUNX1 RXRA SET SMARCA4 SNAPIN SNRNP70 SNRPA SNRPD3 SOD1 SORBS2 SRSF2 SSB STK11 STMN1 TALDO1 TERF2IP TFB2M TOP2A TXN VCPIP1 WDR77 ZC3HC1

Column: mmc4.xlsx-PI_network-Node
Caption: or protein-pathway links. Values and data sources for each network node are listed in **Table S3**  Table S3. Characteristics of proteogenomic networks, related to Figure 5Provided as an EXCEL file
Genes (52): AKT1 C1S C5AR1 CD14 CD274 CSF2RA CYBA CYBB EPSTI1 ERBB3 FADD FCGR1A FGL2 FHL1 FOXO1 GBP2 GSK3A GSK3B ICAM1 IL18 IRF1 IRF2 ISOC1 ITGA5 ITGB3 KIT LCP2 MAP2K7 MAPK8 MAX MDM2 MMP14 MSR1 NR3C1 PFKP PRKAA1 PRKCD RIPK2 RPS3 RUNX2 RUNX3 SAMHD1 SNAI2 SOD2 STAT1 STAT2 STAT6 TAP1 TAPBP TSC2 VCAM1 WARS1

Column: mmc4.xlsx-PI_network-Site_s
Caption: or protein-pathway links. Values and data sources for each network node are listed in **Table S3**  Table S3. Characteristics of proteogenomic networks, related to Figure 5Provided as an EXCEL file
Genes (45): AKT1 C1S C5AR1 CD14 CSF2RA CYBA CYBB EPSTI1 ERBB3 FADD FCGR1A FGL2 FHL1 FOXO1 GBP2 GSK3A GSK3B IL18 IRF1 IRF2 ISOC1 ITGA5 ITGB3 KIT LCP2 MAP2K7 MAPK8 MAX MSR1 NR3C1 PFKP PRKAA1 PRKCD RIPK2 RPS3 RUNX2 SAMHD1 SNAI2 SOD2 STAT6 TAP1 TAPBP TSC2 VCAM1 WARS1

Column: mmc2.xls-Table_S1A_Sample_Information-germlineMutation
Caption: stage I or II, and 83% were from patients who smoked (Tables 1 and **S1**)  Table S1. Characteristics of lung adenocarcinoma cases, tumor sectioning, and RPPA antibodies, related to Table 1 and Figure 1Provided as an EXCEL file
Genes (7): ATM BRCA2 ERCC2 FANCA FANCC MUTYH NBN

Column: mmc2.xls-Table_S1C_RPPA_Antibodies-GeneIDs
Genes (216): ABL1 ACACA ACLY ACTB ADD3 AKT1 AKT1S1 ALDH1A1 ALK ANXA1 ANXA2 AR ARAF ARRB1 ATF2 ATG5 ATM ATR AXL B2M BAD BAK1 BAX BCL2 BCL2L11 BCR BECN1 BIRC5 BLVRA BMX BRAF BRCA1 BUB3 CALR CASP3 CASP6 CASP7 CASP9 CAV1 CCNA2 CCNB1 CCND1 CD24 CD247 CD274 CD276 CD3E CD44 CD63 CD9 CDH1 CDK2 CDKN1A CDKN1B CDKN2A CFL1 CHEK1 CHEK2 CREB1 CRK CRKL CSF1R CTNNB1 CXCL8 DEPTOR DGKA DKK1 EGFR EGR1 EIF2S1 EIF4EBP1 ELK1 ERBB2 ERBB3 ERBB4 ERCC1 ERG ESR1 EZR FADD FGFR1 FGFR2 FLT3LG FN1 FOXM1 FOXO1 FYN GAPDH GFAP GRB2 GSK3B H2AX H3-3A H4C1 HDAC1 HDAC3 HDAC4 HDAC6 HIF1A HMGB1 HSP90AA1 HSPB1 ICAM1 IGF1 IGF1R IGFBP7 IL10 IL11 IL6 INPP5D INSR IRAK1 IRS1 JAK1 KDR KIT LAMP2 LCK LCN1 LCN2 LDHA LRG1 LRP6 MAP1LC3B MAP2K1 MAP3K5 MAPK8 MARCKS MDM2 MET MKI67 MLH1 MMP11 MMP14 MMP9 MSH2 MSH6 MST1R MTOR MYC MYD88 NEDD8 NFE2L2 NFKBIA NOS2 NOS3 NOTCH1 NPM1 NQO1 NR3C1 NUMB PAK2 PARP1 PDCD1 PDGFRA PDGFRB PDPK1 PDPN PLA2G4A PLCG1 PLK1 PRKAA1 PRKAA2 PRKACA PRKCA PRKCD PRKCQ PTEN PTGS2 PTK2B PTPN11 PTPRC RAF1 RASGRF1 RB1 RELA RET RPS6 RPS6KA1 RPS6KA2 RPS6KA5 RPS6KB1 SDC1 SGK1 SHC1 SMAD2 SOD1 SOX2 SPP1 SPTAN1 SRC STAT1 STAT3 STAT5A STAT6 STK11 SYK TAB2 TIMP2 TIMP3 TLE3 TLR4 TNF TNFRSF11A TNFRSF1A TNFSF11 TP53 TSC2 TUBB3 TYK2 VASP VAV1 VAV3 VIM YAP1 ZAP70
